Gene lists read by software from the paper's tables and supplementary files (Rummagene). Names were converted to human gene symbols, whatever the organism studied; row order is not kept.

Genes (276): MCM7, ZYX, RAB3IL1, PRKD2, RARRES2, FITM2, CNN2, PITPNM1, CSAD, CYP4F11, EMB, EZH2, TOP2A, TRIM72, PIP5K1C, PFN1, DNAJC6, ICAM1, HEATR5B, SALL1, DHCR7, GSG1L, DDAH2, LIN7B, PDE7B, PTPN12, TRIOBP, GDF15, DHRS13, ZNF740, TRPM7, SYK, NUDT12, ERCC2, KIF11, SMCO3, MTR, PAK2, PPL, ABI3, ABAT, HS6ST3, LRRC49, SH3BGRL2, SPI1, MRPL24, MAG, PODXL, SHKBP1, ITGAE, CKAP2, HINT3, OAS3, SLTM, VCL, PIP4K2A, LTC4S, NSF, TMEM132D, ELAVL2, ITGAM, RNF43, SIDT2, PGP, CD164, PLAAT1, CDK1, PLCB2, PC, FXYD5, IFFO1, CADPS, LYN, P2RY12, CDK2AP2, ADAMTSL3, TCTN3, APOE, GLB1L, LCP1, DOCK5, ASIC1, CLIC1, ZNF703, ZNF23, SH2B3, BLVRA, DOCK7, LYPD6B, WNT10A, MINK1, TRAF7, OAS2, RERG, MLPH, MAFK, DCC, TXNL4B, SERPING1, HTR1F, ZNF652, TMEM125, CACNA2D1, TSPOAP1, MDGA1, SGTB, SOX4, FUS, KCNJ4, SSBP4, RGS20, MMP17, NKTR, GPC2, CD14, FAM193B, CREG1, RRBP1, PICALM, CAVIN1, SMPD3, FBRSL1, ASPM, THSD7A, PYCARD, HSD3B7, RWDD4, TEAD4, VDAC3, ARHGAP11A, HPS3, RALB, SGMS2, KCNC4, TP53INP1, METTL25B, TSPYL5, SPSB2, CACNG8, INPP5K, RGMA, LUC7L3, MAPT, TAFA1, CXCL9, ITGB7, SEMA4C, FGF12, CXCL10, CYFIP2, GFRA4, FBXO34, TSPAN14, CD38, MRGPRF, ANKRD42, FBXO25, CLK4, PAK4, MTMR11, RELB, FBRS, HNMT, EPHX2, LAPTM5, ZNF646, TREML2, DPY19L4, SQSTM1, EHBP1L1, AKAP13, DMPK, SP1, TSPYL6, HPS5, SNX15, CD48, RASGRP2, ZNF710, GNS, WWTR1, GPNMB, PTPN21, SLF2, ITGAX, TFPI, ARHGAP45, FNBP4, LPAR6, CNTNAP4, GPR35, TREM2, JAZF1, RGS8, PTPRS, ADAMTSL5, SLC32A1, GUCY1B1, CPD, PGPEP1, HBEGF, NECTIN2, RBM25, GBP5, PLCXD3, TEAD1, PBK, CLU, GPATCH11, BCL3, BNIP3, CDH10, KCNS2, GNGT2, KCNJ12, PLEKHA1, TMEM259, SHC4, RESF1, TRAPPC13, RAB8B, NECAB3, SUSD3, KCNK4, GLIS3, SRSF12, THRA, S1PR3, TMEM229A, HNRNPA2B1, HAPLN4, ADAM10, USP24, LTBP3, LARGE1, SLC14A1, SHMT2, SERPINF2, RNF122, CPEB3, TPBG, WDR17, NAAA, SLC25A12, CKMT1B, CNIH4, SLC20A2, CCDC159, LPO, SLC39A13, ARHGAP17, HNRNPUL1, DAGLB, CRIP2, PGF, RASIP1, SEMA4G, TMPO, SERINC5, INTS1, GNAZ, SEMA3E, PRPF8, TM9SF4, ECE1, ANAPC1, PROX1, USP33, TBKBP1, MTFP1, TIMELESS, ALOX12B, C2orf69, LRRC25, PJA2, NEFH
Column: NIHMS1507371-supplement-Sup_Table_1.xlsx-Table1i-GWAS_TPR50_Module_overlapping_genes
Caption: strains to identify relationships not observed in only a single background (Supplementary Fig. 4a, **Supplementary Table 1**)  Supplementary Table 1: TPR50 mRNA-Seq Analysis (a-d) Differential gene expression and co-expression network module assignments from mRNA-seq for cortex (a), hippocampus (b), brain stem (c) and cerebellum (d), n=6/group. Linear regression was used to calculate p-values and FDR calculated p-values are also reported. (e-h) Module eigengenes for all samples and sample characteristics for TPR50 data in cortex (e), hippocampus (f), brain stem (g) and cerebellum (h). (i) Significant genes (with p<0.05) risk loci in GWAS data as obtained using MAGMA for AD, PSP and FTD GWAS datasets. (j) Metadata of TPR50 dataset along with sequencing statistics obtained from Picard Tools

Paper: PMC6602064
